Paper: PMC6856659
Source: Rummagene, which extracts columns of genes from supplementary tables. Genes are given as human symbols even where the study used another organism, and not in the table's order.

Column: Table_1.DOCX-0-Antibody
Caption: centrifugation procedure (3, 9, 24) and stained immediately for surface markers as listed in **Supplementary Table 1**  Panel of antibodies used in flow cytometry experiments  Click here for additional data file
Genes (8): PRTN3, MME, MPO, C5AR1, CD14, FUT4, CEACAM8, CD177

Column: fimmu-10-02603.nxml--Marker
Caption: on to define surface expression of the relevant immune markers on LDGs in detail (**Table 3**)  Percentage expression of phenotypic markers on LDG and NDGCD66bCD88HLA-DRMPOPR3CD177PR3+CD177+PR3+CD177−CD10
Genes (6): CEACAM8, PRTN3, CD177, MPO, C5AR1, MME
